Gene lists read by software from the paper's tables and supplementary files (Rummagene). Names were converted to human gene symbols, whatever the organism studied; row order is not kept.

Genes (6): BAG6, C6orf47, CLIC1, GPANK1, MSH5, PRB3
Column: 12936_2025_Article_5402.nxml-Table_2-Gen; 12936_2025_Article_5402.nxml-Table_3-Gen; 12936_2025_Article_5402.nxml-Table_4-Gen; 12936_2025_5402_MOESM1_ESM.docx-0-Generation; 12936_2025_5402_MOESM1_ESM.docx-1-Generation; and 2 more

Paper: PMC12366060
